Source: Rummagene, which extracts columns of genes from supplementary tables. Genes are given as human symbols even where the study used another organism, and not in the table's order.

Genes (7): CCL2, CCR2, GAPDH, IL4, IL5, IL6, TSC22D3
Column: 11_2023_Article_1802.nxml--Gene
Caption: Primers used in amplification using SYBR® Green method are listed in Table **1**  Sequences of primers used for SYBR Green qPCR analysisGILZForRevL-GILZIL-1βIL-4IL-6CCL2CCR2IL-5GAPDHβact

Paper: PMC10611623
